Source: Rummagene, which extracts columns of genes from supplementary tables. Genes are given as human symbols even where the study used another organism, and not in the table's order.

Genes (10): SERPINE1 AZGP1 CCL2 TNFRSF11B FABP4 NGF CCL5 IL10 CD163 CD14
Column: nutd201114a.nxml--Adipokine
Caption: were correlated with waist circumference of both control women and those taking anti-hypertensive drugs (**Table 4**)  Pearson correlations between waist circumference and levels of 18 serum proteinsFABP4AdipsinsPLA2IL-1 RAIL-8GPX-3Lipocalin-2PAI-1sFlt1RANTESLeptinNGFMCP-1IL-10OPGCD14CD163ZAG

Paper: PMC3302166
